Paper: PMC12187157
Source: Rummagene, which extracts columns of genes from supplementary tables. Genes are given as human symbols even where the study used another organism, and not in the table's order.

Column: NIHMS2085624-supplement-2.xlsx-Table_S1_IP_MS-Table_S1_Anti-Avitag_IP-MS_of_PNUTS_and_PP1-PNUTS_fusions_relative_to_HEK293_parent_control
Genes (2151): A1BG, A2M, AAR2, AATF, ABCD3, ABCF1, ABCF2, ABLIM1, ABR, ABT1, ACAT1, ACIN1, ACLY, ACSL4, ACTA2, ACTB, ACTBL2, ACTC1, ACTG1, ACTL6A, ACTN1, ACTN4, ACTR1A, ACTR2, ACTR3, ACTR5, ACTR8, ADAR, ADD1, ADD2, ADD3, ADIPOQ, ADNP, ADSL, AFDN, AFG2A, AFM, AGT, AHCTF1, AHCY, AHNAK, AHSA1, AHSG, AIF1L, AIFM1, AIMP2, AKAP12, AKAP17A, AKAP8, AKAP8L, ALB, ALDH18A1, ALDOA, ALG3, ALOX12B, ALYREF, AMBP, AMMECR1L, AMOT, AMY1B, ANAPC1, ANAPC4, ANAPC5, ANKHD1, ANKRD40, ANLN, ANXA1, ANXA2, ANXA4, ANXA5, ANXA6, AP1B1, AP2A1, AP2A2, AP2B1, AP2M1, AP2S1, AP3B1, AP3D1, AP3M1, AP3S1, APC, APEX1, API5, APOA1, APOA2, APOA4, APOB, APOD, APOE, APOL1, APOM, AQR, ARCN1, ARF3, ARF4, ARG1, ARHGAP21, ARHGEF12, ARHGEF2, ARHGEF7, ARID1A, ARID1B, ARID2, ARL6IP4, ARL6IP5, ARL8A, ARPC1A, ARPC1B, ARPC2, ARPC3, ARPC4, ARPC5, ARPC5L, ASAP1, ASCC1, ASCC3, ASDURF, ASF1A, ASH2L, ASPM, ATAD2, ATAD2B, ATAD3A, ATAD3B, ATAD5, ATIC, ATM, ATP1A1, ATP1B3, ATP2A2, ATP5F1A, ATP5F1B, ATP5F1C, ATP5F1D, ATP5IF1, ATP5MF, ATP5PB, ATP5PD, ATP5PO, ATP6V0D1, ATP6V1A, ATP6V1B2, ATP6V1E1, ATP6V1G1, ATR, ATXN10, ATXN2L, AUP1, AURKB, AZGP1, BAG2, BANF1, BARD1, BAZ1A, BAZ1B, BBS10, BBX, BCAS2, BCKDHB, BCKDK, BCL7A, BCLAF1, BCOR, BEND3, BIRC2, BLM, BLMH, BMP2K, BMS1, BOP1, BPIFB2, BRCA1, BRD1, BRD10, BRD2, BRD7, BRI3BP, BRIX1, BRMS1, BTAF1, BTBD1, BTBD10, BTBD2, BTBD9, BTF3, BUB3, BUD13, BUD31, BYSL, C11orf98, C1QA, C1QBP, C1QC, C1R, C1orf35, C3, C4A, C4BPA, C5, C6, C6orf58, C8B, C8orf33, C9, CA2, CAAP1, CACTIN, CACYBP, CAD, CALD1, CALHM5, CALM1, CALML5, CALR, CAMK2D, CAND1, CAP1, CAPN1, CAPRIN1, CAPZA1, CAPZA2, CAPZB, CASC3, CASP14, CAT, CBFA2T2, CBX1, CBX2, CBX3, CBX5, CCAR2, CCDC102A, CCDC12, CCDC137, CCDC47, CCDC59, CCDC61, CCDC71, CCDC8, CCDC86, CCNB1, CCNK, CCNYL1, CCT2, CCT3, CCT4, CCT5, CCT6A, CCT7, CCT8, CD2BP2, CDC27, CDC40, CDC45, CDC5L, CDC7, CDC73, CDCA2, CDCA5, CDCA8, CDH2, CDIPT, CDK1, CDK12, CDK13, CDK9, CDSN, CELF1, CELF2, CENPB, CENPF, CENPV, CEP170, CEP44, CEP72, CERS1, CERS2, CFAP20, CFAP410, CFB, CFH, CFI, CFL1, CFL2, CGN, CHAF1A, CHAF1B, CHAMP1, CHCHD3, CHD1L, CHD3, CHD4, CHD7, CHD8, CHEK1, CHERP, CHLSN, CHMP1A, CHMP1B, CHMP2A, CHMP2B, CHMP4A, CHMP4B, CHMP5, CHMP6, CHTOP, CIRBP, CKAP2, CKAP4, CKAP5, CKB, CLASP2, CLASRP, CLIC1, CLIC2, CLINT1, CLK3, CLNS1A, CLPB, CLPTM1L, CLSPN, CLTA, CLTB, CLTC, CLU, CMAS, CNIH4, CNOT1, CNOT12, CNOT7, CNP, COIL, COL1A1, COL2A1, COMMD4, COPA, COPB1, COPB2, COPE, COPG1, COPG2, COPS3, CORO1B, CORO1C, CORO2A, CP, CPA4, CPNE1, CPNE3, CPSF1, CPSF2, CPSF3, CPSF4, CPSF6, CPSF7, CPVL, CRNKL1, CRNN, CS, CSE1L, CSNK1A1, CSNK1E, CSNK2A1, CSNK2A2, CSNK2B, CSRP2, CST1, CST4, CST6, CSTA, CSTB, CSTF1, CSTF2, CSTF3, CTBP2, CTNNA1, CTNNA2, CTNNB1, CTNND1, CTPS1, CTR9, CTSA, CTSD, CTTN, CUL1, CUL3, CUL4A, CUL4B, CWC15, CWC22, CWC27, CYFIP2, DAP3, DARS1, DAZAP1, DBN1, DBNL, DBT, DCD, DCTN2, DCTN4, DDB1, DDOST, DDRGK1, DDX1, DDX10, DDX17, DDX18, DDX19A, DDX20, DDX21, DDX23, DDX24, DDX28, DDX31, DDX39A, DDX39B, DDX3X, DDX41, DDX46, DDX47, DDX5, DDX50, DDX51, DDX52, DDX54, DDX55, DDX56, DDX6, DEK, DENR, DGAT1, DGCR8, DHCR7, DHRS12, DHX15, DHX16, DHX30, DHX33, DHX36, DHX37, DHX38, DHX40, DHX57, DHX8, DHX9, DIABLO, DICER1, DIDO1, DIMT1, DKC1, DLAT, DLD, DMBT1, DNAAF10, DNAJA1, DNAJA2, DNAJA3, DNAJB11, DNAJB6, DNAJC10, DNAJC13, DNAJC16, DNAJC21, DNM1L, DNM2, DNTTIP2, DOCK7, DPF2, DRG1, DRG2, DROSHA, DSC1, DSC3, DSG1, DSG2, DSG4, DSP, DST, DSTN, DUSP7, DVL2, DYNC1H1, DYNC1LI1, DYNC2H1, DYNC2LI1, DYNLL1, DYNLL2, DYNLT1, EBNA1BP2, ECH1, ECI2, ECM1, EED, EEF1A1, EEF1A2, EEF1B2, EEF1D, EEF1E1, EEF1G, EEF2, EFHD1, EFHD2, EFR3A, EFTUD2, EHD1, EHD4, EHMT1, EHMT2, EIF1, EIF2AK2, EIF2AK4, EIF2B2, EIF2B3, EIF2B4, EIF2S1, EIF2S2, EIF2S3, EIF3A, EIF3B, EIF3CL, EIF3D, EIF3E, EIF3F, EIF3G, EIF3H, EIF3I, EIF3K, EIF3L, EIF3M, EIF4A1, EIF4A3, EIF4E, EIF4E2, EIF4G1, EIF4G2, EIF4H, EIF5, EIF5A, EIF5B, EIF6, ELAVL1, ELAVL2, ELL, ELOA, ELOB, ELOC, EMD, EMG1, ENO1, EPB41, EPB41L2, EPB41L3, EPHA2, EPPK1, EPRS1, EPS15, EPS15L1, ERAL1, ERBIN, ERGIC1, ERGIC2, ERGIC3, ERH, ERICH1, ERLEC1, ERLIN1, ERLIN2, ESRRA, ESS2, ESYT1, EWSR1, EXOC4, EXOC5, EXOC6, EXOC7, EXOSC1, EXOSC10, EXOSC2, EXOSC3, EXOSC4, EXOSC5, EXOSC6, EXOSC7, EXOSC8, EXOSC9, EZR, FABP5, FAM120A, FAM184B, FAM91A1, FANCD2, FANCI, FAR1, FARP2, FARSA, FARSB, FASN, FASTKD2, FASTKD5, FAU, FBL, FBRS, FBXO11, FBXO41, FGA, FGB, FGG, FH, FHL1, FIP1L1, FKBP15, FKBP1A, FLG, FLG2, FLII, FLNA, FLNB, FLNC, FLOT1, FLOT2, FMR1, FN1, FNBP4, FOSL2, FOXO3, FRG1, FSCN1, FTH1, FTL, FTSJ1, FTSJ3, FUBP1, FUBP3, FUS, FXR1, FXR2, FYCO1, FYN, FYTTD1, G3BP1, G3BP2, G6PD, GADD45GIP1, GAPDH, GAPDHS, GAR1, GART, GAS2L3, GATA4, GATAD2A, GATAD2B, GC, GCLM, GCN1, GDI2, GEMIN2, GEMIN4, GEMIN5, GEMIN6, GEMIN7, GEMIN8, GFPT1, GGCT, GIGYF2, GIPC1, GJA1, GKAP1, GLB1, GLUD1, GLYR1, GNAI1, GNAI2, GNAI3, GNAQ, GNAS, GNB1, GNB2, GNL2, GNL3, GOLT1B, GPATCH4, GPATCH8, GPC4, GPD2, GPHRA, GPI, GPR180, GPX1, GRB2, GRIN2D, GRSF1, GRWD1, GSDMA, GSN, GTF2I, GTF3C1, GTF3C3, GTF3C4, GTF3C5, GTPBP4, GTSE1, H1-0, H1-10, H1-2, H1-3, H1-4, H1-5, H1-6, H2AC18, H2AC21, H2AC6, H2AZ1, H2BC12, H3-7, H3C15, H4C1, HACD3, HADHA, HASPIN, HAUS5, HAUS6, HAX1, HBA2, HBB, HBZ, HCFC1, HDAC1, HDAC2, HDGFL2, HDLBP, HEATR1, HERC2, HFE, HGS, HIC2, HIGD1A, HIP1, HIP1R, HMG20A, HMGA1, HMGA2, HMGB1, HMGB2, HMGB3, HMGN1, HMGN2, HMOX2, HMX3, HNRNPA0, HNRNPA1, HNRNPA1L2, HNRNPA2B1, HNRNPA3, HNRNPAB, HNRNPC, HNRNPD, HNRNPDL, HNRNPF, HNRNPH1, HNRNPH2, HNRNPH3, HNRNPK, HNRNPL, HNRNPLL, HNRNPM, HNRNPR, HNRNPU, HNRNPUL1, HNRNPUL2, HP, HP1BP3, HPS6, HPX, HRG, HRNR, HSD17B12, HSD17B4, HSP90AA1, HSP90AB1, HSP90B1, HSPA1A, HSPA1L, HSPA2, HSPA4, HSPA5, HSPA6, HSPA8, HSPA9, HSPB1, HSPD1, HSPE1, HSPH1, HTRA2, HUWE1, HYCC1, IARS2, IDE, IGF2BP1, IGF2BP2, IGF2BP3, IK, ILF2, ILF3, IMMT, IMPDH2, INA, INCENP, ING1, INO80, INO80B, INO80C, INO80E, INPP4A, INTS1, INTS3, IPO4, IPO5, IPO7, IQCB1, IQGAP1, IQGAP2, IQGAP3, IQSEC1, IRS4, ISG20L2, ISY1, ITCH, ITIH1, ITIH2, ITIH4, ITPR1, ITPR2, ITPRID2, JCHAIN, JUP, KANK2, KARS1, KBTBD3, KCTD10, KCTD12, KCTD13, KCTD20, KCTD3, KDELR1, KDELR2, KDM1A, KDM5B, KHDRBS1, KHDRBS3, KHSRP, KIAA1671, KIDINS220, KIF14, KIF18A, KIF20A, KIF20B, KIF22, KIF23, KIF2A, KIF2C, KIF4A, KIF5B, KLHL12, KLHL22, KLHL26, KLHL7, KMT2A, KNL1, KNOP1, KNSTRN, KPLCE, KPNA1, KPNA2, KPNA3, KPNA6, KPNB1, KPRP, KRI1, KRR1, KRT1, KRT10, KRT13, KRT14, KRT15, KRT16, KRT17, KRT18, KRT2, KRT23, KRT25, KRT27, KRT34, KRT4, KRT5, KRT6A, KRT6B, KRT7, KRT71, KRT77, KRT78, KRT8, KRT80, KRT84, KRT9, KTN1, LACTB, LAMTOR1, LAMTOR2, LAMTOR3, LAMTOR4, LAMTOR5, LARP1, LARP4, LARP7, LARS1, LAS1L, LBP, LBR, LCN1, LCP1, LDHA, LDHB, LENG8, LGALS1, LGALS7, LIG3, LIMA1, LIN28B, LIN7C, LLPH, LMAN2, LMBR1, LMNA, LMO7, LRCH1, LRCH2, LRG1, LRPPRC, LRRC1, LRRC59, LRRC8A, LRRC8B, LRRC8C, LRRC8D, LRRC8E, LRRFIP2, LSM2, LSM3, LSM4, LSM5, LSM6, LSM8, LTN1, LTV1, LUC7L, LUC7L2, LUC7L3, LUM, LUZP1, LYAR, LYN, LYZ, MACF1, MACROH2A1, MACROH2A2, MAD2L1, MAD2L1BP, MAGED1, MAGOH, MAGOHB, MAIP1, MAP2K2, MAP4, MAP4K4, MAP7D1, MAPK9, MAPRE1, MAPRE2, MARCKSL1, MARK2, MARK3, MARS1, MAT2A, MAT2B, MATR3, MB21D2, MBD3, MBNL1, MCM10, MCM3, MCM4, MCM5, MCM6, MCM7, MCRS1, MDC1, MDH2, MDN1, MEAF6, MECP2, MED12, MED23, MELTF, MEN1, METTL17, MFAP1, MGA, MIB1, MIOS, MIPOL1, MKI67, MLH1, MORF4L2, MOV10, MPDZ, MPG, MPHOSPH10, MPHOSPH6, MPHOSPH8, MPRIP, MRE11, MRGBP, MRPL1, MRPL11, MRPL12, MRPL13, MRPL15, MRPL17, MRPL18, MRPL19, MRPL20, MRPL21, MRPL22, MRPL23, MRPL24, MRPL28, MRPL3, MRPL30, MRPL37, MRPL38, MRPL39, MRPL4, MRPL40, MRPL41, MRPL43, MRPL44, MRPL46, MRPL47, MRPL49, MRPL50, MRPL57, MRPL58, MRPL9, MRPS10, MRPS11, MRPS14, MRPS15, MRPS16, MRPS17, MRPS18A, MRPS18B, MRPS18C, MRPS2, MRPS21, MRPS22, MRPS23, MRPS24, MRPS25, MRPS26, MRPS27, MRPS28, MRPS30, MRPS31, MRPS33, MRPS34, MRPS35, MRPS5, MRPS6, MRPS7, MRPS9, MRTO4, MSANTD4, MSH2, MSH6, MSI1, MSI2, MSN, MT-ATP6, MTA1, MTA2, MTA3, MTDH, MTERF3, MTHFD1, MTPAP, MTPN, MTREX, MTX2, MUC5B, MUC7, MUS81, MYBBP1A, MYCBP2, MYEF2, MYH1, MYH10, MYH11, MYH14, MYH9, MYL10, MYL12A, MYL12B, MYL6, MYL6B, MYLK, MYO18A, MYO1B, MYO1C, MYO1D, MYO1E, MYO5A, MYO5B, MYO5C, MYO6, MYO7B, N4BP2, NAA40, NACA, NAMPT, NAP1L1, NAP1L4, NAT10, NBN, NBPF3, NCAPD2, NCAPD3, NCAPG, NCAPG2, NCAPH, NCBP1, NCBP2, NCBP3, NCCRP1, NCKAP1, NCKIPSD, NCOA4, NCOA5, NDEL1, NDUFA9, NDUFB5, NEDD8, NEFL, NELFE, NES, NEURL4, NEXN, NF1, NFAT5, NFIA, NFIB, NFRKB, NFX1, NGDN, NGRN, NHP2, NIFK, NIN, NINL, NIP7, NIPBL, NISCH, NKAP, NKRF, NKTR, NLE1, NME2, NMNAT1, NOC3L, NOC4L, NOL11, NOL6, NOL7, NOL9, NOLC1, NOM1, NONO, NOP10, NOP14, NOP16, NOP2, NOP53, NOP56, NOP58, NPC1, NPM1, NPM3, NR0B1, NSA2, NSD2, NSD3, NSFL1C, NSMCE1, NSMCE3, NSMCE4A, NT5DC2, NTPCR, NUBPL, NUCLEOLIN, NUDC, NUDT16L1, NUDT21, NUFIP1, NUMA1, NUP107, NUP155, NUP188, NUP205, NUP42, NUP54, NUP62, NUP88, NUP93, NUSAP1, OAT, OBSL1, OGT, OLA1, ORC2, ORC5, ORM1, ORM2, P3H1, P4HB, PA2G4, PABPC1, PABPC4, PABPN1, PACSIN3, PAF1, PAFAH1B1, PAG1, PAICS, PAK1IP1, PALM, PALM2AKAP2, PALS1, PARP1, PATJ, PAWR, PAXBP1, PBRM1, PCBP1, PCBP2, PCID2, PCM1, PCMT1, PCNA, PCNP, PDCD11, PDCD2L, PDCD6, PDCD6IP, PDIA3, PDIA4, PDIA6, PDLIM5, PDRG1, PDS5A, PDS5B, PELO, PELP1, PERP, PES1, PEX14, PFDN2, PFDN6, PFN1, PFN2, PGAM1, PGAM5, PGD, PGK1, PGK2, PGLYRP2, PHACTR4, PHAX, PHB1, PHB2, PHF10, PHF3, PHF5A, PHF6, PHF8, PHGDH, PHIP, PHPT1, PI4KA, PIBF1, PICALM, PIGR, PIH1D1, PIK3R1, PIK3R2, PIK3R4, PIN4, PINX1, PIP, PJA2, PKM, PKP1, PKP2, PKP3, PLEC, PLEKHG3, PLK1, PLOD3, PLRG1, PLS3, PNN, PNO1, PNPLA7, POF1B, POGZ, POLA2, POLDIP2, POLDIP3, POLGARF, POLR1A, POLR1B, POLR1C, POLR1E, POLR1G, POLR2A, POLR2B, POLR2C, POLR2E, POLR2G, POLR2H, POLR2I, POLR3A, POLRMT, PON1, POP1, POP4, POTEI, POTEJ, PPAN, PPHLN1, PPIA, PPIB, PPIE, PPIG, PPIH, PPIL1, PPIL3, PPIL4, PPL, PPP1CA, PPP1CB, PPP1CC, PPP1R10, PPP1R11, PPP1R12A, PPP1R18, PPP1R2, PPP1R37, PPP1R7, PPP1R8, PPP1R9A, PPP1R9B, PPP2R1A, PPP2R2A, PPP4C, PPWD1, PQBP1, PRDM6, PRDX1, PRDX2, PRDX3, PRDX4, PRDX5, PRDX6, PRKACA, PRKAG1, PRKAR1A, PRKDC, PRKRA, PRMT1, PRMT5, PRNP, PRORP, PRP4K, PRPF19, PRPF3, PRPF31, PRPF38A, PRPF38B, PRPF4, PRPF40A, PRPF6, PRPF8, PRPH, PRR3, PRRC2A, PRRC2C, PRSS1, PRSS3, PSAT1, PSIP1, PSMA1, PSMA5, PSMA6, PSMA7, PSMB2, PSMB6, PSMC1, PSMC2, PSMC3, PSMC4, PSMC5, PSMD13, PSMD14, PSMD2, PSMD3, PSPC1, PTBP1, PTBP3, PTCD1, PTCD3, PTDSS1, PTGES3, PTMA, PTPN13, PTPN23, PTRH2, PUF60, PUM1, PUM3, PURA, PUSL1, PWP1, PWP2, PYCR1, PYCR2, QARS1, QKI, QSER1, QSOX2, RAB1A, RAB21, RAB34, RAB5C, RAB7A, RABL3, RACGAP1, RACK1, RAD21, RAD23B, RAD50, RADX, RAE1, RAI1, RAI14, RALBP1, RALY, RAN, RANBP1, RANBP2, RANGAP1, RAP2B, RARS1, RAVER1, RBBP4, RBBP5, RBBP6, RBBP7, RBFOX2, RBM10, RBM12B, RBM14, RBM15, RBM17, RBM22, RBM25, RBM26, RBM28, RBM3, RBM34, RBM39, RBM4, RBM42, RBM45, RBM4B, RBM5, RBM6, RBM7, RBM8A, RBMX, RBMX2, RBMXL1, RBP4, RBPMS, RBPMS2, RBX1, RCBTB1, RCC1, RCC1L, RCC2, RCL1, RCN2, RCOR1, RDX, REPS1, RER1, REXO4, RFC1, RFC2, RFC3, RFC4, RFC5, RFLNB, RHBDD2, RHEB, RHOA, RIF1, RIOX1, RLF, RMP64, RNF121, RNF2, RNF220, RNF40, RNF5, RNH1, RNPC3, RNPS1, ROCK1, RP2, RPA3, RPAP3, RPF2, RPL10, RPL10A, RPL11, RPL12, RPL13, RPL13A, RPL14, RPL15, RPL17, RPL18, RPL18A, RPL19, RPL21, RPL22, RPL23, RPL23A, RPL24, RPL26, RPL26L1, RPL27, RPL27A, RPL28, RPL29, RPL3, RPL30, RPL31, RPL32, RPL34, RPL35, RPL35A, RPL36, RPL36A, RPL36AL, RPL37, RPL37A, RPL38, RPL39, RPL4, RPL5, RPL6, RPL7, RPL7A, RPL7L1, RPL8, RPL9, RPLP0, RPLP1, RPLP2, RPN1, RPN2, RPP30, RPRD1A, RPRD1B, RPRD2, RPS10, RPS11, RPS12, RPS13, RPS14, RPS15, RPS15A, RPS16, RPS17, RPS18, RPS19, RPS19BP1, RPS2, RPS20, RPS21, RPS23, RPS24, RPS25, RPS26, RPS27, RPS27A, RPS27L, RPS28, RPS29, RPS3, RPS3A, RPS4X, RPS5, RPS6, RPS7, RPS8, RPS9, RPSA, RPUSD3, RRAGA, RRAGC, RRBP1, RRP1, RRP12, RRP15, RRP1B, RRP7A, RRP8, RRP9, RRS1, RSBN1, RSF1, RSL1D1, RSL24D1, RSRC2, RTCB, RTRAF, RUNDC3A, RUVBL1, RUVBL2, S100A10, S100A11, S100A14, S100A16, S100A7, S100A8, S100A9, SAA1, SACK1H, SACS, SAFB, SAFB2, SAMM50, SAP18, SAP30BP, SAR1A, SARNP, SART1, SBSN, SCAF1, SCAF11, SCAP, SCIN, SCML1, SCO2, SCRIB, SDCBP, SDR9C7, SEC13, SEC16A, SEC22B, SEC24B, SEC24C, SEC61A1, SEC61B, SEH1L, SENP3, SEPTIN11, SEPTIN2, SEPTIN7, SEPTIN8, SEPTIN9, SERBP1, SERINC1, SERPINA1, SERPINA3, SERPINB12, SERPINB3, SERPINB4, SERPINB5, SERPINC1, SERPIND1, SERPINF1, SERPINF2, SERPING1, SERPINH1, SET, SETD1A, SETX, SF1, SF3A1, SF3A2, SF3A3, SF3B1, SF3B2, SF3B3, SF3B4, SF3B5, SF3B6, SFN, SFPQ, SFXN4, SGF29, SH3BGRL2, SHBG, SHKBP1, SHOC2, SHTN1, SIN3A, SINHCAF, SIPA1L2, SKIC2, SKIC3, SKIC8, SKP1, SLAIN1, SLC16A1, SLC1A5, SLC25A10, SLC25A11, SLC25A13, SLC25A3, SLC25A5, SLC25A6, SLC35B2, SLC35E1, SLC35G2, SLC39A14, SLC3A2, SLC4A7, SLC67A2, SLC7A5, SLIRP, SLIT2, SLTM, SLU7, SLX9, SMARCA1, SMARCA4, SMARCA5, SMARCAD1, SMARCB1, SMARCC1, SMARCC2, SMARCD1, SMARCD2, SMARCE1, SMC1A, SMC2, SMC3, SMC4, SMC5, SMC6, SMN1, SMNDC1, SMU1, SNAP23, SND1, SNIP1, SNRNP200, SNRNP35, SNRNP40, SNRNP70, SNRPA, SNRPA1, SNRPB, SNRPB2, SNRPC, SNRPD1, SNRPD2, SNRPD3, SNRPE, SNRPF, SNRPG, SNU13, SNW1, SNX27, SNX3, SNX9, SOD1, SON, SPAG5, SPATS2, SPATS2L, SPECC1, SPECC1L, SPEN, SPOUT1, SPRYD3, SPTAN1, SPTBN1, SPTBN2, SPTY2D1, SQSTM1, SRBD1, SREK1, SRP14, SRP19, SRP68, SRP72, SRP9, SRPK1, SRPK2, SRPRB, SRRM1, SRRM2, SRRT, SRSF1, SRSF10, SRSF11, SRSF12, SRSF2, SRSF3, SRSF4, SRSF5, SRSF6, SRSF7, SRSF9, SSB, SSBP1, SSH1, SSH2, SSR3, SSR4, SSRP1, STAG2, STAM, STAM2, STAU1, STAU2, STEEP1, STK25, STK3, STOM, STOML2, STON2, STRAP, STRBP, STUB1, STXBP4, SUB1, SUGP1, SUGP2, SUMO1, SUMO3, SUPT16H, SUPT5H, SUPT6H, SUPV3L1, SURF4, SUZ12, SVIL, SYF2, SYNCRIP, SYNGR1, TAF10, TAF15, TAF9, TAGLN2, TALDO1, TARBP2, TARDBP, TASOR, TAX1BP1, TBK1, TBL2, TBL3, TCAF1, TCEA1, TCERG1, TCF20, TCOF1, TCP1, TECR, TEFM, TENT4B, TEX10, TF, TFAM, TFAP4, TFG, TFIP11, TFPT, TFRC, TGFBI, TGM1, TGM2, TGM3, THOC1, THOC2, THOC3, THOC5, THOC6, THOC7, THRAP3, TIAL1, TIMM50, TJP1, TJP2, TKT, TLN1, TMA16, TMCO1, TMED1, TMED10, TMED2, TMED4, TMED5, TMED7, TMED9, TMEM115, TMEM126B, TMEM161A, TMEM33, TMOD1, TMOD2, TMOD3, TMSB10, TNFAIP1, TNKS, TNKS2, TNPO3, TOE1, TOLLIP, TOM1, TONSL, TOP1, TOP2A, TOP2B, TOX4, TP53, TP73, TPI1, TPM1, TPM3, TPM4, TPR, TRA2A, TRA2B, TRAF2, TRAF3, TRAM1, TRIM27, TRIM28, TRIOBP, TRIP12, TRIP13, TRMT10C, TRMT112, TRMT1L, TRRAP, TRUB2, TSLIG3A, TSPYL1, TSPYL2, TSSC4, TTF2, TTK, TTR, TUBA1B, TUBA1C, TUBA3C, TUBA4A, TUBB, TUBB2A, TUBB2B, TUBB3, TUBB4B, TUBB6, TUBG1, TUBGCP2, TUBGCP4, TUFM, TWF1, TWF2, TWNK, TXLNA, TXN, U2AF1, U2AF2, U2SURP, UACA, UBA1, UBAP2, UBAP2L, UBE2L3, UBL5, UBTF, UCHL5, UHRF1, UNC45A, UNC50, UNC93B1, UPF1, UPF3B, UPRT, UQCC5, UQCRC2, URB1, URI1, USP10, USP36, USP39, USP7, USP9X, UTP14A, UTP15, UTP18, UTP20, UTP4, UTP6, UTRN, UXT, VARS1, VCP, VDAC1, VDAC2, VDAC3, VIM, VIRMA, VPS26A, VPS29, VPS35, VPS51, VRK3, VTA1, VTN, WAPL, WASHC2A, WASHC4, WASHC5, WBP11, WDFY1, WDR1, WDR11, WDR12, WDR18, WDR33, WDR36, WDR43, WDR5, WDR6, WDR74, WDR77, WDR82, WDR91, WIZ, WRAP53, WRN, WRNIP1, WTAP, WWP1, WWP2, XAB2, XIAP, XPO1, XPO5, XRCC5, XRCC6, XRN2, YARS1, YARS2, YBX1, YBX3, YES1, YIF1B, YIPF5, YIPF6, YLPM1, YTHDC1, YTHDC2, YTHDF2, YTHDF3, YWHAB, YWHAE, YWHAG, YWHAH, YWHAQ, YWHAZ, YY1, ZBTB34, ZBTB5, ZC3H11A, ZC3H13, ZC3H14, ZC3H18, ZC3H4, ZC3H6, ZC3HAV1, ZC4H2, ZCCHC10, ZCCHC17, ZCCHC3, ZCCHC8, ZCCHC9, ZCRB1, ZFC3H1, ZFR, ZFYVE16, ZG16B, ZKSCAN8, ZMAT2, ZMYM2, ZMYM3, ZMYM4, ZNF106, ZNF121, ZNF202, ZNF207, ZNF26, ZNF281, ZNF318, ZNF326, ZNF346, ZNF418, ZNF512, ZNF512B, ZNF608, ZNF622, ZNF629, ZNF638, ZNF644, ZNF711, ZNF768, ZNF771, ZNRD2, ZSCAN20, ZSWIM9, ZW10

Column: NIHMS2085624-supplement-2.xlsx-Table_S1_IP_MS-Proteins_enriched_in_IP_s_of_the_Avitag-PP1H66K-PNUTS_substrate_trap_relative_to_the_control_Avitag_PP1_WT-PNUTS
Genes (245): ABCF1, ABCF2, ACTL6A, ALYREF, AP3D1, ARID1A, BRIX1, BYSL, C11orf98, C1QBP, C8orf33, CAND1, CDC5L, CDC73, CDK1, CHLSN, CNIH4, COPG1, DDX18, DDX20, DDX5, DHX15, DHX30, DHX40, DHX57, DHX9, DKC1, DNAJA3, EBNA1BP2, EIF2AK2, EIF2S1, EIF5B, ERGIC3, EXOSC3, EXOSC6, EXOSC8, EZR, FBL, FIP1L1, FUBP3, FXR1, FXR2, G3BP2, GEMIN2, GEMIN4, GEMIN6, GNL3, GOLT1B, GPATCH4, GPHRA, GPR180, GTPBP4, H1-2, H2AZ1, HMGA1, HMX3, HNRNPA0, HNRNPA1, HNRNPA3, HSPA5, HSPA9, IGF2BP2, IGF2BP3, IRS4, ISY1, KDELR1, KHSRP, KPNA2, KRI1, KRR1, LMAN2, LMBR1, LUC7L, LYAR, MAGOH, MAP4, MKI67, MOV10, MRPL13, MRPL41, MRPL44, MRTO4, MSH6, MTDH, MTREX, MYBBP1A, MYCBP2, NCBP1, NCBP2, NKRF, NOP2, NOP56, NOP58, NPM1, NPM3, NUCLEOLIN, P4HB, PABPC1, PABPC4, PABPN1, PCMT1, PDCD11, PGAM5, PINX1, PLRG1, POLR2A, PPIH, PPIL1, PPP1CB, PPP1CC, PPP1R11, PPP1R2, PPP1R7, PRDX1, PRDX2, PRPF19, PRPF31, PRRC2C, PUF60, PWP1, RAB1A, RABL3, RACK1, RAN, RBM15, RBM17, RBMX2, RCC2, RDX, RER1, RPL10, RPL10A, RPL11, RPL12, RPL13, RPL13A, RPL14, RPL15, RPL17, RPL18, RPL18A, RPL19, RPL21, RPL22, RPL23A, RPL24, RPL26, RPL27, RPL27A, RPL28, RPL29, RPL3, RPL31, RPL32, RPL34, RPL35, RPL36, RPL4, RPL5, RPL6, RPL7, RPL7A, RPL8, RPL9, RPLP0, RPLP1, RPLP2, RPS12, RPS13, RPS14, RPS15, RPS15A, RPS16, RPS18, RPS2, RPS20, RPS23, RPS24, RPS25, RPS26, RPS27, RPS3, RPS3A, RPS4X, RPS6, RPS7, RPS8, RPS9, RRP1B, RSL1D1, SART1, SCAP, SCRIB, SEC22B, SF3A1, SF3A3, SF3B3, SF3B4, SFPQ, SKP1, SLC25A11, SLC25A3, SLC35E1, SLC7A5, SLTM, SMARCA5, SMARCE1, SMC1A, SMC3, SNRPA1, SRP14, SRP72, SRPK1, SRPRB, SRSF1, SRSF5, SRSF6, SSB, SSRP1, STAU1, STRAP, SURF4, SYNCRIP, TCOF1, THOC2, THOC6, TMED1, TMED10, TRMT1L, TUBB, UBAP2L, UPF1, USP39, WTAP, XRN2, YBX1, YBX3, YIPF5, YTHDF2, YWHAQ, ZC3H14, ZC3H18, ZC3HAV1, ZCCHC8, ZFR
